Paper: PMC9234217
Gene lists read by software from the paper's tables and supplementary files (Rummagene). Names were converted to human gene symbols, whatever the organism studied; row order is not kept.

Column: fendo-13-881633.nxml--Genes
Caption: eQTL analysis results are shown in **Table 4**  Tissues with eGenes for significant genes identified in genome-wide gene-based analysesADGRA1GLB1L3HPSE2PCSK6SGCZSIK3
Genes (6): SGCZ ADGRA1 GLB1L3 PCSK6 SIK3 HPSE2
